Paper: PMC11171629
Gene lists read by software from the paper's tables and supplementary files (Rummagene). Names were converted to human gene symbols, whatever the organism studied; row order is not kept.

Column: ijms-25-05727.nxml-Table_1-Analyte
Genes (18): CALCA, CCL2, CCL5, CXCL10, CXCL9, IL10, IL13, IL15, IL17A, IL2, IL3, IL4, IL5, IL6, IL7, IL9, LIF, VEGFA
